Paper: PMC8854774
Source: Rummagene, which extracts columns of genes from supplementary tables. Genes are given as human symbols even where the study used another organism, and not in the table's order.

Column: Table7.XLSX-186_m6a-related_lncRNAs-m6A
Caption: Click here for additional data file
Genes (17): FMR1, FTO, HNRNPA2B1, HNRNPC, LRPPRC, METTL14, METTL16, METTL3, RBM15, RBM15B, RBMX, VIRMA, WTAP, YTHDC1, YTHDC2, YTHDF1, YTHDF2

Column: Table7.XLSX-lncRNA_function_Prediction-Unnamed_1
Caption: Click here for additional data file
Genes (97): ANLN, ARHGAP11A, ARID3A, ASF1B, ASPM, AURKA, AURKB, BIRC5, BUB1, BUB1B, C12orf75, CCNB1, CCNB2, CD24, CDC20, CDC25C, CDC45, CDC6, CDCA3, CDCA5, CDCA8, CDK1, CDKN2C, CDKN3, CDT1, CENPA, CENPF, CENPU, CENPW, CEP55, CHAF1B, DEPDC1B, DLGAP5, DTL, ECT2, EXO1, EZH2, FAM111B, FANCI, FOXM1, GAL3ST1, GINS1, GTSE1, HJURP, HMMR, IGSF3, IQGAP3, KIF11, KIF18B, KIF20A, KIF23, KIF2C, KIF4A, KIFC1, MCM2, MELK, MKI67, MYBL2, NCAPG, NCAPH, NDC80, NEK2, NUF2, NUSAP1, OIP5, ORC1, PBK, PCLAF, PKMYT1, PLK1, PRC1, PRR11, PTTG1, RACGAP1, RAD51AP1, RRM2, SACK1D, SKA1, SKA3, SPC25, STMN1, TACC3, TCF19, TEDC2, TK1, TMEM132A, TOP2A, TPX2, TRAIP, TRIP13, TROAP, TTC39A, TTK, UBE2C, UBE2T, UHRF1, ZWINT

Column: Table4.DOCX-0-Genes
Caption: Click here for additional data file
Genes (23): ALKBH5, FMR1, FTO, HNRNPA2B1, HNRNPC, IGF2BP1, IGF2BP2, IGF2BP3, LRPPRC, METTL14, METTL16, METTL3, RBM15, RBM15B, RBMX, VIRMA, WTAP, YTHDC1, YTHDC2, YTHDF1, YTHDF2, YTHDF3, ZC3H13
